Paper: PMC12735561
Gene lists read by software from the paper's tables and supplementary files (Rummagene). Names were converted to human gene symbols, whatever the organism studied; row order is not kept.

Column: molecules-30-04702.nxml-Table_2-Variant
Genes (24): A2ML1 AGRN AHNAK2 ARHGEF17 BLTP1 CRYBG3 EXPH5 FASN FAT1 FAT2 FCGBP FLG HECTD4 HERC1 HERC2 HSPG2 LRP1 MACF1 MKI67 MTOR MUC16 MUC4 MUC5AC MUC6

Column: molecules-30-04702.nxml-Table_3-Gene
Genes (6): HERC2 HSPG2 LRP1 MTOR MUC16 TASOR2
